Paper: PMC12888178
Gene lists read by software from the paper's tables and supplementary files (Rummagene). Names were converted to human gene symbols, whatever the organism studied; row order is not kept.

Column: 12920_2025_Article_2200.nxml-Table_1-Gene
Genes (9): ACE2 BCL11A DPP4 DPP9 ELF5 HLA-DRB1 IFNAR2 IL10RB TMPRSS2
